Paper: PMC4234528
Source: Rummagene, which extracts columns of genes from supplementary tables. Genes are given as human symbols even where the study used another organism, and not in the table's order.

Column: 1471-2164-15-252-S2.xls-L2_a-Unnamed_0
Caption: As expected, OP variability could be detected within each compositional group of segments [**2**]  Additional file 2The Organizational Pattern (OP) groups, GO terms enriched in these groups with corresponding Benjamini p-values of the GO term enrichments, and genes providing this enrichment for “L2” GC group  Click here for file
Genes (138): ACAT1 ACTN2 ADHFE1 AGXT2 AKIRIN2 ANXA7 APBB1IP APBB3 APPL1 ARID4A ATP6V1A ATRX ATXN3 BLOC1S2 BNIP2 BRCA2 CACYBP CAPZA1 CCNB2 CDC14A CDC42SE2 CENPL CEP350 CERT1 COX8C CRY1 CSDE1 DARS2 DDX4 DDX52 DDX59 DIMT1 DNAH12 ECI2 EIF2A EIF2AK2 EPB41L5 ERP29 FERMT2 FUBP1 GJA1 GPD2 GRSF1 HNF1B HNRNPA3 HNRNPD HNRNPDL HSDL2 IPO11 IPO8 ITPR1 JUN KMT2E KRIT1 KRTAP9-3 KRTAP9-6 KRTAP9-7 KRTAP9-8 KRTAP9-9 L2HGDH LARP7 LEO1 LIN28B LIPT1 MCCC1 MED13 MFN1 MOV10 MRPL1 MRPL30 MRPL39 MRPL42 MRPS14 MRPS16 MRPS18C MTERF2 MTPAP MYO1E MYO6 NDUFB3 NEXN NFYB NIT2 NLN NME9 NOP10 NPAT NUP107 OIT3 ORC1 ORC3 PDLIM3 PNPT1 PPIG PPP4R3B PRPF39 PSMA6 PSME4 PTRH2 RAD52 RARS2 RFC1 RGCC RGPD6 RPL7 RRS1 SASS6 SERP1 SLC25A52 SLC3A1 SLTM SPAG6 SPRY2 SRA1 SRP19 SRP72 SS18 STAG1 TCEA1 TEKT2 TIGD2 TIMM9 TOMM20L TOMM70 TRAF5 UAP1 UBE2B UBR5 UBXN4 UHMK1 UTP15 UTP3 WDR12 WDR43 WDR44 YME1L1 ZNF326 ZNF680

Column: 1471-2164-15-252-S2.xls-L2_b-Unnamed_0
Genes (106): AMOT ANK3 BFSP2 CALD1 CAPZA2 CC2D2A CCDC6 CCNT2 CD2AP CENPC CYB561 DCAF13 DCAF17 DPYSL3 DYNC2LI1 ECPAS ELP2 FAM9A FGD6 FNBP1L FOXP1 GABPA GPSM2 H1-1 H2AC1 H2AC4 H2BC1 H2BC3 H3C1 H3C2 H3C3 H4C1 H4C2 HINT1 HOMER1 IFNGR1 KIF18A KIF27 KIF3A KRTAP1-1 KRTAP1-3 KRTAP1-5 KRTAP19-8 KRTAP2-1 KRTAP2-2 KRTAP2-3 KRTAP2-4 KRTAP3-1 KRTAP3-2 KRTAP4-1 KRTAP4-11 KRTAP4-12 KRTAP4-3 KRTAP4-4 KRTAP4-5 KRTAP4-6 KRTAP4-8 KRTAP4-9 LAS1L LATS2 LRP12 MAEL MED4 MID1 MID1IP1 MKX MRPL19 MSH4 MYBPC1 MYL12A MYO3A NIN NOAZFP NUDT16 NXF2 PARP2 PDLIM1 PIWIL4 PKD2 PLEKHH2 POLR1D PRDM6 PRMT3 RDX RPF1 RPS29 SEPTIN7 SGCG SHROOM3 SIX1 SMARCAD1 SMCHD1 SOX11 SPDL1 SRPK2 SSB SSBP1 SUDS3 SULT1C2 TEP1 TERF1 THAP6 TMSB4Y VIM VPS41 WWTR1

Column: 1471-2164-15-252-S2.xls-L2_g-Unnamed_0
Genes (227): ABCA10 ABCA6 ABCA9 ABCB1 ABCC9 ACVR2A ADAM7 ADCY3 ADGRG6 ADGRV1 ANKAR ANO5 AREG ARMCX1 ATP10D ATP13A5 ATP2B1 ATP5MC3 ATRNL1 B3GALT2 BET1 BLTP1 C9 CALHM4 CD69 CD96 CDH2 CHODL CHRM2 CHRM3 CHSY3 CISD1 CLCN3 CLDN12 CLDN17 CLDN8 CLEC2B CLEC4D CLEC4E CLIC2 CNTN1 CNTN3 CNTNAP4 CR1 CR2 CXCL2 CXCL3 CXCL5 CYP26C1 DCHS2 DGKI DHRS9 DSC1 DSE DSEL DSG2 DYNAP EBAG9 EDNRB ELAPOR2 EMCN EPHA6 EXTL2 FMO3 FNDC3A GABRA4 GLIPR1 GLRB GNG11 GNG5 GOLT1B GPHRB GPR150 GPR37 GRM5 HACD4 HHLA2 HS6ST3 IL1RAPL1 IL5RA IMMP2L ITGA1 ITGAV ITGB8 ITGBL1 KCNH7 KCNH8 KCNJ16 KCNMB3 KCTD16 KCTD3 KCTD8 KLRF1 KLRK1 LHFPL1 LHFPL3 LINGO2 LRAT LRRC4C LRRC53 LSAMP LYSMD3 MARCHF1 MCTP1 MOXD1 MS4A4A MS4A4E MSR1 MUSK NAALADL2 NALF1 NETO1 NLGN4X NLGN4Y NOX3 NPY5R NRG3 NRXN1 OPRK1 OR10A2 OR10A4 OR10A5 OR10D3 OR10G7 OR10J5 OR10K1 OR10K2 OR10R2 OR10T2 OR11L1 OR12D3 OR14A16 OR14I1 OR14J1 OR1C1 OR2A12 OR2A14 OR2A2 OR2A25 OR2A4 OR2D2 OR2D3 OR2G6 OR2T10 OR2T11 OR2T27 OR2T29 OR2T34 OR2T35 OR2T5 OR51F1 OR51F2 OR52B4 OR52R1 OR5AP2 OR5AR1 OR5K3 OR5K4 OR6C4 OR6C68 OR6C70 OR6F1 ORMDL1 P2RY1 PCDH11Y PCDHB2 PCDHB3 PCDHB4 PCDHB5 PCDHB6 PF4 PIGK PLA2G4A PLSCR1 PLXDC2 PPBP PTGFR PTPRO PTPRZ1 RGPD8 RGS13 ROBO1 RPAP2 RPRM S1PR1 SDCBP SEMA5A SEMA5B SGPP2 SLC16A7 SLC17A2 SLC35F1 SLC40A1 SLC5A12 SLC5A7 SLC7A11 SORCS1 SPATA9 SPCS3 STXBP5 SUCNR1 SYBU TAAR2 TAAR5 TAAR6 TAAR8 TAS2R16 TENM1 TLR4 TMEM140 TMEM207 TMEM74 TMPRSS11A TMPRSS11F TMTC1 TMX4 TNMD TRPA1 TRPC3 TRPC5 TSPAN5 TUSC3 UCP1 VCAN YIPF5 ZDHHC17 ZP4

Column: 1471-2164-15-252-S2.xls-L2_h-Unnamed_0
Genes (30): ADAMDEC1 ADM AREG CALCR ERBB4 GRIA3 HTR4 LGR4 LPAR4 OR10AG1 OR51A7 OR51G1 OR51G2 OR51S1 OR51T1 OR52N1 OR52N2 OR52N4 OR52N5 OR56B1 OR5I1 OR5W2 OR6K2 OR6K3 OR6K6 OR6N1 OR6N2 PKHD1 RGS1 RXFP1

Column: 1471-2164-15-252-S3.xls-H1_e-Unnamed_0
Caption: each GC range were subdivided into clusters according to OP similarity. Altogether, we identified **3**  Additional file 3The Organizational Pattern (OP) groups, GO terms enriched in these groups with corresponding Benjamini p-values of the GO term enrichments, and genes providing this enrichment for “H1” GC group  Click here for file
Genes (44): AHCTF1 APOO BIRC2 C7 CHD8 CTSG GRIN2B H1-3 H1-4 H1-5 H2AB3 H2AC13 H2AC14 H2AC15 H2AC16 H2AC7 H2AC8 H2BC13 H2BC14 H2BC5 H3C10 H3C11 H3C4 H3C6 H4C11 H4C12 H4C13 H4C4 H4C5 H4C6 H4C7 LIPC MIS12 NAP1L1 ORC2 PCYOX1 POLA1 SAA1 SAA2 SAA4 SORL1 STAG2 TMPO TRIM24

Column: 1471-2164-15-252-S3.xls-H1_h-Unnamed_0
Genes (9): PCDHB10 PCDHB11 PCDHB12 PCDHB13 PCDHB14 PCDHB15 PCDHB16 PCDHB7 PCDHB8

Column: 1471-2164-15-252-S3.xls-H1_i-Unnamed_0
Genes (24): AGT CSTA GREM1 IVL JAG1 KPLCE LCE1A LCE1B LCE1C LCE1D LCE1E LCE2A LCE2B LCE2C LCE2D LCE3A LCE3B LCE3D LCE4A NOTCH2 ONECUT2 PROX1 RBP2 SPRR4

Column: 1471-2164-15-252-S3.xls-H1_j-Unnamed_2
Genes (17): CD28 FCGR1A H2AC18 H2AC19 H2BC18 H3C13 H3C14 H3C15 H4C14 H4C15 HLA-DOA HLA-DQA1 HLA-DQB1 HLA-DRB1 HLA-DRB5 ICA1 TGFB3

Column: 1471-2164-15-252-S3.xls-H1_m-Unnamed_0
Genes (35): DLG2 DYNC1H1 KIF2A KIF2B KRT10 KRT12 KRT20 KRT24 KRT25 KRT26 KRT27 KRT28 KRTAP4-1 KRTAP4-11 KRTAP4-12 KRTAP4-3 KRTAP4-4 KRTAP4-5 KRTAP4-6 KRTAP4-8 KRTAP9-3 KRTAP9-6 KRTAP9-7 KRTAP9-8 KRTAP9-9 MAP1B MCM3 MYH1 MYH2 NDN RMDN2 STRN TCP1 TEKT4 TRIM55

Column: 1471-2164-15-252-S4.xls-H2_a-Unnamed_0
Caption: segments contained protein-coding genes (Table 1; see also Additional files 1, 2, 3 and **4**)  Additional file 4The Organizational Pattern (OP) groups, GO terms enriched in these groups with corresponding Benjamini p-values of the GO term enrichments, and genes providing this enrichment for “H2” GC group  Click here for file
Genes (99): ADNP ASCL2 ATP2B2 BARHL1 CEBPB DLGAP2 DLX3 EBP EN2 EVX1 FCN2 FOXC2 FOXL1 GATA4 GHRHR HDAC4 HES7 HOXA11 HOXA13 HOXA4 HOXA5 HOXA6 HOXA7 HOXA9 HOXB4 HOXB5 HOXB6 HOXB7 HOXB8 HOXB9 HOXC10 HOXC11 HOXC4 HOXC5 HOXC6 HOXC8 HOXC9 HOXD10 HOXD11 HOXD12 HOXD13 HOXD3 HOXD4 HOXD8 HOXD9 IHH IRF8 KAZALD1 KRT13 KRT14 KRT15 KRT16 KRT18 KRT19 KRT6B KRT75 KRT8 KRT81 KRT82 KRT83 KRT84 KRT85 KRT9 KRTAP10-1 KRTAP10-2 KRTAP10-3 KRTAP10-4 KRTAP10-6 KRTAP10-7 KRTAP10-8 KRTAP10-9 LEFTY2 LMX1B LY6E MBD4 MDFI MMP9 MYH6 NMT1 NOTCH4 NUCLEOLIN PAX7 PBX2 PRPF19 RET RING1 RXRB SH2B3 SLC6A3 SOST SRF TBX2 TBX4 TCHP TCOF1 TLX1 WNT3A WNT7A ZMIZ1

Column: 1471-2164-15-252-S4.xls-H2_b-Unnamed_0
Genes (11): AOC2 AOC3 LOXL2 MT1A MT1B MT1E MT1F MT1G MT1H MT1M MT1X

Column: 1471-2164-15-252-S4.xls-H2_e-Unnamed_0
Genes (25): ANO1 BSND CACNA1S CACNG2 CHRNA10 FXYD2 FXYD6 GRIK3 KCNA10 KCNA2 KCNC1 KCNF1 KCNK15 KCNK3 KCNK5 KCTD17 P2RX3 RASA3 SCN10A SCN2B SCN3B SCN4B TRPV4 TTYH2 VDAC1

Column: 1471-2164-15-252-S4.xls-H2_f-Unnamed_0
Genes (52): ADD1 APOM ARHGAP35 BCOR BRCA1 CBFA2T2 CHD4 CREB3 CSNK2B CUTA DAXX DDIT3 DIP2A DNMT3B DXO FEV HDAC1 HDAC11 HINFP HMGA1 ID3 IGHMBP2 ING4 LDB1 MED27 MMS19 NR0B2 NR1H3 NSD1 PARD6A PFDN6 PIM1 PMF1 RARA REM2 RPS3 SIN3B SKIC2 SMARCC1 SMARCC2 SUFU TFAP4 THRAP3 TP53 TRIB3 TRRAP UBA2 URI1 ZBTB32 ZBTB9 ZMIZ2 ZNF274
